Paper: PMC6219602
Source: Rummagene, which extracts columns of genes from supplementary tables. Genes are given as human symbols even where the study used another organism, and not in the table's order.

Column: 41598_2018_Article_34838.nxml--Sample_name; 41598_2018_34838_MOESM1_ESM.docx-0-Sample_name
Caption: Rarefaction curve, Shannon index, Simpson index, and Chao**1**  Diversity estimation of the 16S rRNA gene libraries of the cecal content of rats following RSB treatment. C2~C7 indicate rats from control group; R1~R7 indicate rats from RSB groupC2C3C4C5C6C7R1R2R3R4R5R6R7TotalAverage
Genes (9): C6, CD1D, C4A, C2, CD1A, C3, C7, C5, CD1C
